Paper: PMC6419526 (part 1 of 3)
Gene lists read by software from the paper's tables and supplementary files (Rummagene). Names were converted to human gene symbols, whatever the organism studied; row order is not kept.

Column: Table_2.xlsx-RNAseq_coexpression_modules-Unnamed_1
Caption: explained in Discussion section. Genes list within each mRNA-seq, miRNA-seq module is provided in **Supplementary Material**  Click here for additional data file
Genes (57): ABCA9, APOL2, DNAL4, DRG2, EMC4, FBXL3, GNAI3, H2BC18, H3-5, HMBOX1, HOXA7, IFI35, ITM2A, KAT7, L3MBTL2, MID1, MYH9, NHERF1, ORC3, PALM2AKAP2, PARP10, PFKP, PLA2G15, PPP1CB, PSMA4, RBM33, RIOK1, RNF185, RPL26, RPL7, SCARA5, SHQ1, SLC25A44, SMAD2, SNW1, SPRY2, SUSD3, TADA1, TCEA1, TCP1, THOC7, TJAP1, TMEM14C, TSG101, UBN1, UTP11, VCF1, VPS35, ZBTB4, ZNF263, ZNF282, ZNF395, ZNF594, ZNF687, ZNF773, ZNF780B, ZNF841

Column: Table_2.xlsx-RNAseq_coexpression_modules-Unnamed_2
Caption: explained in Discussion section. Genes list within each mRNA-seq, miRNA-seq module is provided in **Supplementary Material**  Click here for additional data file
Genes (55): ABCA6, ABCB1, ACO2, ACTN1, ALKBH1, ANKRD40, APOL1, ATL2, ATP6V0D1, ATPAF2, C11orf58, CAPZA1, CBY1, CLCN4, CLN5, COG1, COX5A, CTC1, DHX58, DNAJA2, EIF3E, EIF4ENIF1, EMC7, ENO1, ENTPD4, FGD3, FRS3, GNL2, GSDMD, H2BC21, H3-3B, HDAC2, HID1, HOXA10, ISG20L2, KIF13B, KLHL29, LYPLA1, LYRM2, MEX3C, PAK1IP1, PALM2AKAP2, PDPK1, PI16, POGK, PSMD6, RYBP, TARS2, TMEM14B, ZFP3, ZNF174, ZNF212, ZNF432, ZNF549, ZNF780A

Column: Table_2.xlsx-RNAseq_coexpression_modules-Unnamed_3
Caption: explained in Discussion section. Genes list within each mRNA-seq, miRNA-seq module is provided in **Supplementary Material**  Click here for additional data file
Genes (56): ABCA8, ADAR, ADCK5, APOL3, CCDC82, CCNC, CHRDL1, CRAMP1, CYB5D1, DMD, DXO, ETS1, FLNA, H4C14, HDIP1, ISG15, KIAA0753, LTV1, MIEF2, MTMR3, MTNAP1, NDFIP2, NDN, NOL7, PCM1, PGR, PI4KB, RAP1A, RPP40, RPS6, SAP30BP, SELP, SF3A3, SLMAP, SMAD4, SNRPG, SPAG9, SPCS1, SRP14, STARD10, TATDN1, TIPRL, TMEM41B, TMEM68, TNKS, TTLL1, VAC14, WDR43, XRCC6, YBX1, ZNF234, ZNF410, ZNF615, ZNF772, ZNF777, ZSCAN32

Column: Table_2.xlsx-RNAseq_coexpression_modules-Unnamed_4
Caption: explained in Discussion section. Genes list within each mRNA-seq, miRNA-seq module is provided in **Supplementary Material**  Click here for additional data file
Genes (56): ACKR1, AMZ2, ARHGAP31, ARK2N, ASAH1, B3GNT5, BORCS6, BRD7, CD300LG, CNRIP1, COP1, DIS3, DUS2, EEF1E1, GLYR1, GON4L, H2AC18, IFI6, IGF1, LENG8, MAPT, MCAT, MED13, MRPL38, MRPL47, MSH2, MTHFD1L, MYO1E, NCBP3, PABPC1, PCM1, POLDIP3, PPP1R16A, PSEN1, PSMB2, PSMB9, RABEP1, RB1CC1, RPL10A, SELENOK, SERF2, SETDB1, SF3A1, SFRP1, SIKE1, SPDEF, SRRM2, SYNCRIP, TASOR, TMEM9B, TMUB1, TOMM6, ZNF134, ZNF45, ZNF614, ZNF76

Column: Table_2.xlsx-RNAseq_coexpression_modules-Unnamed_5
Caption: explained in Discussion section. Genes list within each mRNA-seq, miRNA-seq module is provided in **Supplementary Material**  Click here for additional data file
Genes (56): ADH1B, ADSL, APH1A, BNIP3L, BOC, BOLA3, CCHCR1, CHST3, COG7, CREBBP, CSDE1, CYRIA, DRC3, FASTK, FREM1, H1-2, HYPK, IL33, INTS2, IRF1, IRF9, LHFPL6, MED11, METTL15, MSH6, NUS1, OGFOD1, PABPC3, PIP5K1A, PPIL1, PPP2R2A, PREX1, PSAT1, RBM26, RNGTT, RPS18, SMYD4, SNRPC, SPECC1L, SS18L2, STX6, TIGD5, TLK2, TMF1, TRAPPC8, TRIM3, TSEN54, TXN2, UBE2W, UBR7, UQCRH, VPS4A, ZEB2, ZNF112, ZNF304, ZNF616

Column: Table_2.xlsx-RNAseq_coexpression_modules-Unnamed_6
Caption: explained in Discussion section. Genes list within each mRNA-seq, miRNA-seq module is provided in **Supplementary Material**  Click here for additional data file
Genes (56): AGAP3, ANKFY1, ANKRD54, APPL1, ARMC1, ATP5F1C, B2M, BPTF, BYSL, CHMP1A, COL14A1, COQ7, CSNK2B, CTR9, DCAF13, FABP4, GATAD2B, GNG11, GPS1, GREB1, H3C4, IFIT1, MAP3K7, MCPH1, MFGE8, MLPH, NAE1, NDUFA2, NFKBIL1, NOL11, OSR1, PHF5A, PIBF1, PIK3C3, PLEKHG1, PPP2R2A, PRR14L, PSME4, RPS10, S1PR1, SCRIB, SLC39A9, SMCO4, SPAG7, SRCAP, TAF13, TGFBR2, TMA7, UCHL5, UQCRHL, WDR19, YY1AP1, ZNF227, ZNF551, ZNF836, ZUP1

Column: Table_2.xlsx-RNAseq_coexpression_modules-Unnamed_7
Caption: explained in Discussion section. Genes list within each mRNA-seq, miRNA-seq module is provided in **Supplementary Material**  Click here for additional data file
Genes (56): ACOT9, ADGRA2, AGPAT4, ANAPC11, BPNT2, C5AR2, CASP8AP2, CCDC25, CCNC, CENPL, CFAP69, CNOT7, CNTNAP3, COX7B, EMC8, EP300, GDAP2, GGA1, HELZ, HLA-B, IFT140, KCTD12, LAMA2, LSM2, MAGOH, MAML2, MEOX1, NAA38, OASL, OBI1, PPP4R3B, PRCC, PSMD12, PTDSS1, RING1, RNF141, RPL31, SACM1L, SRA1, TAF11, TFF3, TNRC6A, TOMM22, TRARG1, TTLL3, TUSC2, UBAP2L, UTP4, VPS4B, ZC3H14, ZFTRAF1, ZNF180, ZNF347, ZNF548, ZNF775, ZZEF1

Column: Table_2.xlsx-RNAseq_coexpression_modules-Unnamed_8
Caption: explained in Discussion section. Genes list within each mRNA-seq, miRNA-seq module is provided in **Supplementary Material**  Click here for additional data file
Genes (56): ABHD13, ADIPOQ, ALKBH4, APPBP2, ATG5, BLOC1S1, C7, DDX28, DNAI7, DR1, DRG1, ELP3, EPG5, EXOSC4, FIRRM, FLI1, GPS2, H4C8, HYCC1, KATNIP, KDM4B, LEMD2, METTL2A, MX1, NEK4, NIP7, NOL12, NPRL2, NUDCD1, NXN, PEX26, PFDN6, PODN, PPP3R1, PYGO2, RGMA, RPRD2, RPS8, SEC63, SIRT7, SMCR8, SMG1, SNRPF, SRARP, SVEP1, TAP1, TBC1D7, TMED10, UPP1, USP47, XPO7, YBX1, YTHDF3, ZNF223, ZNF776, ZNF845

Column: Table_2.xlsx-RNAseq_coexpression_modules-Unnamed_9
Caption: explained in Discussion section. Genes list within each mRNA-seq, miRNA-seq module is provided in **Supplementary Material**  Click here for additional data file
Genes (55): ARFIP2, ARL4C, CCL14, CDC40, CELF2, CIAPIN1, CIDEC, COPB1, DNAH7, EGFR, FOXC1, GSKIP, H2AC6, HAPLN3, IPO9, JAM3, LSM2, MARF1, MED8, MFAP4, MRPL12, MRPL14, MTERF3, NCOR1, NELFE, OAS1, PI4KA, PRKRIP1, PSMB8, RPL12, SARAF, SEC63, SETD2, SETDB1, SHARPIN, SLC30A7, SNU13, SOS1, SRP68, TEX264, THSD4, TMEM208, TPP2, TRAPPC1, UQCR11, USP21, USP32, VCPIP1, VPS37A, WDR7, ZMAT5, ZNF224, ZNF264, ZNF500, ZNF813

Column: Table_2.xlsx-RNAseq_coexpression_modules-Unnamed_10
Caption: explained in Discussion section. Genes list within each mRNA-seq, miRNA-seq module is provided in **Supplementary Material**  Click here for additional data file
Genes (57): ACSL4, AQP7, ARFGEF1, ASCC3, BBOF1, CAVIN2, CCDC170, CHAMP1, CLTC, CRTC2, DCTN6, DGCR6L, DUS1L, DZIP1, ELP5, EML4, GLIPR2, GNG2, GOLGA5, GPANK1, H2BC5, HLA-F, IFIT3, INTS7, JAM2, MAF1, MRPL37, MRPS23, MRTFB, MTMR9, MYO15B, NDUFAF3, NDUFC1, NELFE, NUTF2, PBRM1, PES1, POLR3E, PRPF8, PRR15, PRUNE1, PSMD7, PTX3, RNGTT, RPL32, RTL6, SLC12A9, SNRPC, SSBP1, UEVLD, YWHAZ, ZCCHC24, ZNF230, ZNF397, ZNF417, ZNF611, ZNF644

Column: Table_2.xlsx-RNAseq_coexpression_modules-Unnamed_11
Caption: explained in Discussion section. Genes list within each mRNA-seq, miRNA-seq module is provided in **Supplementary Material**  Click here for additional data file
Genes (55): ACTR2, ATP5MF, CCDC137, CCNL2, CFAP43, CIAO2B, COMMD5, CPNE3, DCAF1, DHX33, ELOB, ELP6, ERCC4, ESR1, FAM171A1, FBP1, FMNL3, GAS7, GPALPP1, H2BC12, HLA-A, INTS9, KIAA1671, LDB2, LIN9, MCAT, MMRN1, NDUFS5, OAS2, PLIN1, PLS3, PPP4R3A, PRKAR1A, RBMS1, RPL11, RPP21, SF3B3, SLC25A11, SLC25A32, SNX27, SPTY2D1, THAP7, TRIM33, TSC22D4, TUBB, TUBB6, VPS72, VTA1, WDR46, WDR90, WRN, ZNF24, ZNF292, ZNF543, ZNF765

Column: Table_2.xlsx-RNAseq_coexpression_modules-Unnamed_12
Caption: explained in Discussion section. Genes list within each mRNA-seq, miRNA-seq module is provided in **Supplementary Material**  Click here for additional data file
Genes (49): ABCA8, ADAM17, AHCTF1, CA12, CALD1, CCP110, CHST3, COQ9, CPSF2, DDX19A, DHX40, EMC2, FAM91A1, FSCN1, GPD1, HFE, HGS, IFI44L, MAPK1, MEA1, MIB1, MRPL9, NDUFA3, PAFAH1B1, PDCD5, PIK3C2A, PILRB, POGZ, PPP1R35, PPP4R2, QKI, RAB11FIP3, RANGAP1, RPL24, RPS19BP1, RRP36, RXRB, SLC71A1, SPARCL1, TIMM22, TMEM115, TRAPPC3, UBXN10, VPS28, WIPF1, ZBTB24, ZC3H13, ZNF17, ZNF28

Column: Table_2.xlsx-RNAseq_coexpression_modules-Unnamed_13
Caption: explained in Discussion section. Genes list within each mRNA-seq, miRNA-seq module is provided in **Supplementary Material**  Click here for additional data file
Genes (44): ABHD14A, ADPRS, APRT, CLK2, CPNE8, CRK, DOCK11, EHMT2, FAR1, HEPH, HLA-E, HSF1, IFI44, KIAA1143, LHFPL6, LRWD1, MIA, MIF, MRPL53, MRPS18A, MTDH, NEK10, NUP93, NXN, OXLD1, PLIN4, POGK, POLR1C, PSMB6, RHOJ, ROCK1, RPL37, RPS6KB1, SEC31B, SNRPC, SPAST, SPRTN, TCF20, TNXB, TRIP11, UTP14C, ZNF701, ZNF747, ZNF749

Column: Table_2.xlsx-RNAseq_coexpression_modules-Unnamed_14
Caption: explained in Discussion section. Genes list within each mRNA-seq, miRNA-seq module is provided in **Supplementary Material**  Click here for additional data file
Genes (43): AGAP4, AKAP11, ASPSCR1, ATP6V1C1, C6orf47, CD300LG, CSRP2, CTU2, CYB561D2, DCP1A, DERL1, ERG, GAS1, GNA13, JAM2, KARS1, KIFC1, LEP, MIEF1, MIX23, MRPL2, MRPL41, MRPS15, MSN, NCSTN, NLRC5, PPP2R5E, PUF60, RHBDD3, RNF40, RPS11, SF3B4, SOX10, SPEF2, SYT11, TAF5L, TBC1D9, VPS53, WRAP53, XAF1, XPO1, ZNF304, ZNHIT1

Column: Table_2.xlsx-RNAseq_coexpression_modules-Unnamed_15
Caption: explained in Discussion section. Genes list within each mRNA-seq, miRNA-seq module is provided in **Supplementary Material**  Click here for additional data file
Genes (40): AGAP6, AURKB, AZIN1, CCDC30, CHTOP, CMPK2, COG3, COPA, CSNK2A2, DCAF7, DIPK2B, DNAAF8, ESS2, ETV7, GABRP, GNL1, LRRC45, LSM10, METTL16, MRM3, MRPL13, MVD, NDUFA13, NDUFB3, NRP2, NUP50, PAPOLA, PDE2A, PRKAR2A, RABEP1, RHOJ, RPL27A, SLC30A6, TLR4, TTC7A, UQCC2, UQCRC1, WWTR1, ZC3H3, ZNF761

Column: Table_2.xlsx-RNAseq_coexpression_modules-Unnamed_16
Caption: explained in Discussion section. Genes list within each mRNA-seq, miRNA-seq module is provided in **Supplementary Material**  Click here for additional data file
Genes (35): ACY1, BAG5, C8orf76, CDCA3, COTL1, COX4I1, CRYAB, DDX18, DHX16, EBF1, ERI3, FMNL2, HSPE1, IFIT2, LDB2, MAPK8IP3, MSTO1, MYB, PELP1, PLCL2, POLR1H, POLR2C, PYCR3, ROMO1, RPL29, SUCLA2, TADA1, TIMP2, TRIM37, TRMT2A, UTP23, ZBED4, ZMYND10, ZNF445, ZNF468

Column: Table_2.xlsx-RNAseq_coexpression_modules-Unnamed_17
Caption: explained in Discussion section. Genes list within each mRNA-seq, miRNA-seq module is provided in **Supplementary Material**  Click here for additional data file
Genes (34): ABCF1, ARHGDIA, ATP5MC3, CCDC12, CDH5, CFAP20, CTDNEP1, DPYSL3, E2F4, EBF1, EDF1, FBXL6, FKBPL, FNDC3A, GAB3, PPIH, PRKD3, PRPF40A, PTTG1, RIN3, RPL14, RSAD2, SAMD15, SCAMP3, SELENOO, SMG8, TAP2, TNRC6B, TRIM29, WASHC5, ZNF525, ZNF552, ZNF619, ZNF706

Column: Table_2.xlsx-RNAseq_coexpression_modules-Unnamed_18
Caption: explained in Discussion section. Genes list within each mRNA-seq, miRNA-seq module is provided in **Supplementary Material**  Click here for additional data file
Genes (30): ABAT, ABT1, ARHGAP31, BAG6, CD34, CRKL, DEDD, GALK1, HEATR6, IFI27, IL34, ITM2C, KATNB1, KBTBD7, MMP14, MPST, NDUFA12, NEK11, POLR2K, RNF167, RPL18, SLC9A9, TAF2, TERF2, TGFBR2, TRAPPC5, UBE2C, ZNF517, ZNF654, ZNF816

Column: Table_2.xlsx-RNAseq_coexpression_modules-Unnamed_19
Caption: explained in Discussion section. Genes list within each mRNA-seq, miRNA-seq module is provided in **Supplementary Material**  Click here for additional data file
Genes (27): ALYREF, ARHGEF15, CCDC170, CDC20, CGGBP1, CHST2, CLIC2, ENTREP3, ENY2, ERG, GIGYF1, INTS6, KRT5, LAMB1, LRRC14, MOB1A, MYBBP1A, NAA38, NDUFA1, OAS3, PICK1, POLR1C, RPL36, RUNDC1, UBR5, VARS1, ZC3H18

Column: Table_2.xlsx-RNAseq_coexpression_modules-Unnamed_20
Caption: explained in Discussion section. Genes list within each mRNA-seq, miRNA-seq module is provided in **Supplementary Material**  Click here for additional data file
Genes (25): BYSL, CENPA, COG6, COX6B1, CPSF1, DHX38, DNAL1, ELOC, FLAD1, FSTL1, FUOM, GIMAP8, GTF2H4, KRT17, METTL26, MMRN2, OSGIN2, PARP9, PDCD6IP, PDE1A, RIF1, RPS16, SLC39A6, TRABD, TXNL4B

Column: Table_2.xlsx-RNAseq_coexpression_modules-Unnamed_21
Caption: explained in Discussion section. Genes list within each mRNA-seq, miRNA-seq module is provided in **Supplementary Material**  Click here for additional data file
Genes (25): ACADSB, ARL5B, ATP5PO, CDPF1, CLASP2, CNRIP1, DSC3, DTX3L, EDC4, ELF1, FKBPL, GIMAP6, KIF2C, KIFC3, LOX, LZTFL1, MYCT1, NBN, NDUFB10, PSMD4, RECQL4, RFNG, RPL37A, SENP3, TMEM70

Column: Table_2.xlsx-RNAseq_coexpression_modules-Unnamed_22
Caption: explained in Discussion section. Genes list within each mRNA-seq, miRNA-seq module is provided in **Supplementary Material**  Click here for additional data file
Genes (26): ADGRA2, ARSG, ATP5PF, BIRC5, CSF2RB, DCUN1D1, EFCAB6, EMC6, FAM193B, FAT2, GOLGA4, MRPL2, MRPS34, PAN3, PARP14, PDPN, RPL13A, SPHK1, TCF25, TIE1, TIMM50, TONSL, TSPO, UBE2Q1, UBE2V2, ZNF623

Column: Table_2.xlsx-RNAseq_coexpression_modules-Unnamed_23
Caption: explained in Discussion section. Genes list within each mRNA-seq, miRNA-seq module is provided in **Supplementary Material**  Click here for additional data file
Genes (24): ANGPTL2, ATG16L2, ATP5MJ, CCNB2, CELSR1, CLEC14A, CORO2B, EIF5A, FGL2, KRT6B, MCRIP2, MFGE8, MRPS12, N4BP2L2, NPHP1, POLR2F, RBIS, RPS9, SDHC, SLC52A2, SPG7, STAT1, STRN, ZFAND1

Column: Table_2.xlsx-RNAseq_coexpression_modules-Unnamed_24
Caption: explained in Discussion section. Genes list within each mRNA-seq, miRNA-seq module is provided in **Supplementary Material**  Click here for additional data file
Genes (22): ARHGAP22, ATP5F1D, ATP5MK, CDCA5, DEF8, EIF5AL1, GIMAP4, HGH1, IFIH1, IMPA1, KRT14, MMP2, MRPL15, NAA16, NDUFS2, NME5, RPL35, SCO2, THSD1, TOMM40, USP34, XBP1

Column: Table_2.xlsx-RNAseq_coexpression_modules-Unnamed_25
Caption: explained in Discussion section. Genes list within each mRNA-seq, miRNA-seq module is provided in **Supplementary Material**  Click here for additional data file
Genes (21): ADAMTS2, AK8, CSAD, CYC1, EMCN, FHL3, GATA3, HERC6, IRAG2, KLK5, NCAPH2, OTUD6B, PDS5B, PFN1, PLK1, RPS19, SLIRP, SSNA1, UFC1, UQCRB, YIF1B

Column: Table_2.xlsx-RNAseq_coexpression_modules-Unnamed_26
Caption: explained in Discussion section. Genes list within each mRNA-seq, miRNA-seq module is provided in **Supplementary Material**  Click here for additional data file
Genes (19): ADRM1, ARL4C, B4GALT3, BIRC6, CPT1B, ECSCR, HERC5, KLK7, LMF2, MPEG1, MYBL2, NUBP2, NUDCD1, OVCA2, RB1, RPLP2, RSPH1, THBS2, TMEM144

Column: Table_2.xlsx-RNAseq_coexpression_modules-Unnamed_27
Caption: explained in Discussion section. Genes list within each mRNA-seq, miRNA-seq module is provided in **Supplementary Material**  Click here for additional data file
Genes (18): ADGRL4, ANAPC1, ANTKMT, ARMH4, EVI2B, GASK1B, HAX1, HJURP, INTS8, KLK6, MRPL58, MST1, NEURL4, RPL18A, SLC25A32, SPEF1, TYMP, VWA8

Column: Table_2.xlsx-RNAseq_coexpression_modules-Unnamed_28
Caption: explained in Discussion section. Genes list within each mRNA-seq, miRNA-seq module is provided in **Supplementary Material**  Click here for additional data file
Genes (18): ANXA8L1, APBB3, ATP5PD, CDCA8, CIMAP1B, CNTROB, COL3A1, ESRP1, JTB, NUDT12, NUP153, PIERCE1, PTPRC, RNF6, RPL13, S1PR1, STUB1, YWHAZ

Column: Table_2.xlsx-RNAseq_coexpression_modules-Unnamed_29
Caption: explained in Discussion section. Genes list within each mRNA-seq, miRNA-seq module is provided in **Supplementary Material**  Click here for additional data file
Genes (18): ANXA8, ATAD2B, COL5A2, DCPH1, DDTL, FXR2, IKZF1, MRPL28, MRPS7, NUP58, OSCP1, PSMB4, RAD21, RAD54B, ROBO4, RPS17, SCNN1D, TPX2

Column: Table_2.xlsx-RNAseq_coexpression_modules-Unnamed_30
Caption: explained in Discussion section. Genes list within each mRNA-seq, miRNA-seq module is provided in **Supplementary Material**  Click here for additional data file
Genes (16): COL6A3, DSG3, DVL2, EMC2, ESAM, FANK1, FOXA1, IL16, MPG, MTBP, NDC80, NUP155, RANGAP1, RPL4, SCNM1, USP12

Column: Table_2.xlsx-RNAseq_coexpression_modules-Unnamed_31
Caption: explained in Discussion section. Genes list within each mRNA-seq, miRNA-seq module is provided in **Supplementary Material**  Click here for additional data file
Genes (15): AFF3, BCL6B, CCNA2, CFAP44, COL5A1, DCAF13, DOCK2, DSCC1, GAS2L3, MTMR6, PES1, RPS2, SNAPIN, SOSTDC1, TSR3

Column: Table_2.xlsx-RNAseq_coexpression_modules-Unnamed_32
Caption: explained in Discussion section. Genes list within each mRNA-seq, miRNA-seq module is provided in **Supplementary Material**  Click here for additional data file
Genes (15): ATAD2, CNOT9, COL1A2, ECI1, ENSA, FOXM1, PRKDC, RARRES1, RPS15A, SDF2L1, SOX17, TTC14, WDR27, XPO4, ZNF396

Column: Table_2.xlsx-RNAseq_coexpression_modules-Unnamed_33
Caption: explained in Discussion section. Genes list within each mRNA-seq, miRNA-seq module is provided in **Supplementary Material**  Click here for additional data file
Genes (15): AOC3, CHI3L1, CRELD2, DACT1, IQCH, MCM4, MRPL24, NME3, PNISR, RPL28, SKA1, UBXN7, WDFY4, ZDHHC20, ZMAT1

Column: Table_2.xlsx-RNAseq_coexpression_modules-Unnamed_34
Caption: explained in Discussion section. Genes list within each mRNA-seq, miRNA-seq module is provided in **Supplementary Material**  Click here for additional data file
Genes (15): BBS4, BCL11A, CHSY3, FLYWCH2, GOLGA8B, KLHDC1, MAP3K2, NAXE, NCAPH, NCKAP1L, PDE2A, RAP2A, RPS23, TGS1, YDJC

Column: Table_2.xlsx-RNAseq_coexpression_modules-Unnamed_35
Caption: explained in Discussion section. Genes list within each mRNA-seq, miRNA-seq module is provided in **Supplementary Material**  Click here for additional data file
Genes (13): ADAM12, CCDC191, FYB1, GOLGA8A, GPR180, HAPLN3, LAMTOR2, NCAPG, NDUFS7, ROCK2, RPS14, TEK, TSPAN13

Column: Table_2.xlsx-RNAseq_coexpression_modules-Unnamed_36
Caption: explained in Discussion section. Genes list within each mRNA-seq, miRNA-seq module is provided in **Supplementary Material**  Click here for additional data file
Genes (13): ADAMTS13, AGR2, AURKAIP1, CFAP70, IPO5, LCP2, MELK, MFGE8, MTX1, NOTCH4, PRRX1, RACK1, ZDHHC20

Column: Table_2.xlsx-RNAseq_coexpression_modules-Unnamed_37
Caption: explained in Discussion section. Genes list within each mRNA-seq, miRNA-seq module is provided in **Supplementary Material**  Click here for additional data file
Genes (12): AGR3, CD93, CEP55, FBXO36, GLT8D2, KCNMB1, KRTCAP2, MICOS13, QSER1, RPL7A, SPN, TUBGCP3

Column: Table_2.xlsx-RNAseq_coexpression_modules-Unnamed_38
Caption: explained in Discussion section. Genes list within each mRNA-seq, miRNA-seq module is provided in **Supplementary Material**  Click here for additional data file
Genes (12): ACTG2, ATF7IP, BBS1, FAP, KLHL6, MCM10, PIK3IP1, POLI, PPOX, RPS7, SCAND1, TM9SF2

Column: Table_2.xlsx-RNAseq_coexpression_modules-Unnamed_39
Caption: explained in Discussion section. Genes list within each mRNA-seq, miRNA-seq module is provided in **Supplementary Material**  Click here for additional data file
Genes (11): ARHGAP25, CBX7, CDC45, ELK4, LAMC2, MZT2B, PLIN5, PMF1, RPS27A, VCAN, ZNF24

Column: Table_2.xlsx-RNAseq_coexpression_modules-Unnamed_40
Caption: explained in Discussion section. Genes list within each mRNA-seq, miRNA-seq module is provided in **Supplementary Material**  Click here for additional data file
Genes (11): BCL2, FAM174C, IL10RA, LAMB3, LRG1, MXRA5, NRIP2, RC3H2, RPL35A, SKA3, USF1

Column: Table_2.xlsx-RNAseq_coexpression_modules-Unnamed_41
Caption: explained in Discussion section. Genes list within each mRNA-seq, miRNA-seq module is provided in **Supplementary Material**  Click here for additional data file
Genes (10): BOLA1, FBN1, GPIHBP1, KIF4A, NDUFB7, PCSK4, PRKCB, RPS24, SBNO1, WDR19

Column: Table_2.xlsx-RNAseq_coexpression_modules-Unnamed_42
Caption: explained in Discussion section. Genes list within each mRNA-seq, miRNA-seq module is provided in **Supplementary Material**  Click here for additional data file
Genes (10): AURKA, CCL14, CD53, CLOCK, FBL, GADD45GIP1, LRRC46, METTL25B, SEPSECS, SPARC

Column: Table_2.xlsx-RNAseq_coexpression_modules-Unnamed_43
Caption: explained in Discussion section. Genes list within each mRNA-seq, miRNA-seq module is provided in **Supplementary Material**  Click here for additional data file
Genes (9): ASXL2, BTK, C1orf56, CAVIN2, CDH11, CFAP184, MRTFB, PAXX, RAD51

Column: Table_2.xlsx-RNAseq_coexpression_modules-Unnamed_44
Caption: explained in Discussion section. Genes list within each mRNA-seq, miRNA-seq module is provided in **Supplementary Material**  Click here for additional data file
Genes (9): DNAAF8, LUM, MTFR2, NR2F1, PLEK, RNF168, SIRT6, SLC16A6, TSTD1

Column: Table_2.xlsx-RNAseq_coexpression_modules-Unnamed_45
Caption: explained in Discussion section. Genes list within each mRNA-seq, miRNA-seq module is provided in **Supplementary Material**  Click here for additional data file
Genes (7): CALHM5, DNAAF19, LAMTOR4, NIT1, SCYL2, SNX20, TROAP

Column: Table_2.xlsx-RNAseq_coexpression_modules-Unnamed_46
Caption: explained in Discussion section. Genes list within each mRNA-seq, miRNA-seq module is provided in **Supplementary Material**  Click here for additional data file
Genes (8): BCL7C, BNC2, ID3, PIK3CA, PMVK, SASH3, TRIP13, ZNF587
